Source: Rummagene, which extracts columns of genes from supplementary tables. Genes are given as human symbols even where the study used another organism, and not in the table's order.

Genes (122): ACOT4, AP1M1, AP1S2, ARHGAP32, ATP8B1, BICD2, BIK, BTN2A1, CCDC88A, CDC42SE1, CDH1, CDS1, CLDN4, CTNND1, DDR1, DEGS1, DLC1, DSC2, DSG2, DSP, EFNA1, EHF, ELOVL5, ENSA, EPCAM, EPN3, ERBB2, ERMP1, ESRP1, ESRP2, EXPH5, F11R, F2RL1, FARP1, FOXA1, FZD5, GALNT2, GALNT3, GCLC, GDE1, GPR160, GRHL1, GRHL2, GSR, HYCC1, ICA1, IFI16, IRF6, ITGB4, KCNK1, KIAA0040, KLF5, LPAR2, LRATD2, LTA4H, MACC1, MAL2, MAP1B, MAP4K4, MAP7, MAP7D1, MAP7D3, MAPK13, MDFIC, MRPL49, MSN, MUC13, MYO5B, NFIA, NR3C1, OSTM1, OVOL1, PALM2AKAP2, PARD6B, PERP, PLEKHF2, PLEKHG3, PLS1, PPP1R18, PRRG4, QKI, RAB11FIP4, RAB32, RAB8B, RABGAP1L, RBM47, RHOD, RHOV, RNF41, RNF43, S100A14, SACK1H, SACS, SCAMP2, SERPINB1, SHROOM3, SLC20A1, SLC29A2, SLC35B4, SOAT1, SPARC, SPART, ST14, TACSTD2, TBC1D30, TC2N, TCF7L2, TINAGL1, TMBIM6, TMPRSS2, TOB1, TPD52L1, TRAF4, TTL, TWIST1, TXLNA, VAMP8, VIM, VIPR1, ZBTB42, ZEB1, ZFP36
Column: 12864_2015_2300_MOESM3_ESM.xlsx-C1N60-Confirmed_Targets_mRNAs; 12864_2015_2300_MOESM3_ESM.xlsx-C1N65-Confirmed_Targets_mRNAs

Genes (91): ABHD11, ACSL4, ARFIP2, ASXL1, BDNF, C11orf52, CASZ1, CDH2, CFL2, CGN, CLDN3, COL5A1, CSF1, CTNNAL1, CXCL2, CYB561, DDI2, DENND5B, DKK3, DPYSL2, EMP2, ERBB3, ESRP2, FADS3, FAM171A1, FGF2, FOXA1, FXN, GBE1, GFPT2, GGCT, GLIPR1, GLYR1, GPR160, GRHL2, HABP4, HYCC1, IKBIP, IL6, ITGA5, ITPK1, KIAA0040, KIRREL1, KLHL5, KMT5B, LAMC1, LHFPL6, LIMS1, LIX1L, MALT1, MANSC1, MAP1B, MAP4, MARVELD2, MATR3, MITD1, PATZ1, PDGFB, PDLIM7, PIK3CD, PIP4K2C, PLEKHF2, PLEKHG2, PNMA2, RAB32, RAB34, RAB3D, RAB8B, RASEF, RBMS3, RC3H2, SBK1, SERPINE1, SERPINE2, SGTB, SH2B3, SLFN12, SMARCA1, SMARCD2, SOCS3, SPARC, ST3GAL2, SYDE1, TIMP2, TLE4, TSPAN13, TWIST2, UROD, VIM, XBP1, ZEB1
Column: 12864_2015_2300_MOESM3_ESM.xlsx-C1B60-Confirmed_Targets_mRNAs

Genes (177): A2M, AATF, ACTA2, ADAMTS1, ADD3, AFF1, ALDH1A1, ALDH2, ANKRD17, ANTXR2, ARCN1, ARID1A, ASMTL, ATP13A1, ATXN7, BAHCC1, BCLAF1, BIRC5, CBX7, CCDC117, CDC25B, CDC50A, CDCA3, CDCA5, CDKN1B, CFAP97, CFH, CGNL1, CHD5, CIRBP, CNN3, COMT, CREBZF, CSRP1, CTBP1, CTNNB1, DCUN1D3, DDX5, DES, DHX37, DIPK1B, DUSP1, EPB41L2, EPS15, FBXL3, FBXW11, FGFR1, FHL1, G3BP2, GABARAPL2, GNA11, GPD1L, GUCY1A1, GULP1, HECTD1, HERPUD1, HNRNPH1, HSPA1A, HSPA1B, IFT74, IGF1R, IGIP, ISG20, ITGA6, ITPR1, KCTD1, KIF1B, KLHDC2, KMT5B, LMAN1, LTN1, MAP1B, MAP3K20, MBNL1, MEGF9, MGP, MOAP1, MRTFB, MTFR1L, MXRA7, MYH11, MYH9, MYL9, MYLK, NDRG2, NECTIN1, NEDD4L, NETO2, NFIA, NFIB, NIPBL, NOC4L, NOTCH2, NPTN, NR2F2, PAFAH1B1, PAN3, PCLAF, PCYOX1, PELO, PEX6, PFKM, PJA2, PLPP3, POLD1, PPP1CB, PPP1R12A, PPP1R12B, PPP2CB, PRKAR2A, PRNP, PSMB6, PTTG1, PUM1, PURA, RAB11FIP4, RACGAP1, RANBP6, RAP2B, RBFOX2, RBMS3, RGS2, RRAGA, SACM1L, SBF1, SEC22C, SH3BGRL2, SH3D19, SHKBP1, SHROOM3, SKP1, SLC12A8, SLC2A1, SLMAP, SMAD5, SMDT1, SMTN, SNTB2, SPARCL1, SRPX, STMN1, STOM, STX12, SUMO2, SUN2, SVIL, SYNM, TGFBR3, THEM4, TIA1, TIMP3, TK1, TMBIM1, TMCC1, TMEM14C, TMT1A, TNS1, TOB2, TPM1, TPX2, TRAF5, TSC22D1, TSPYL1, TSPYL4, TXNDC16, UBE2C, UBE2N, USP34, USP36, VAPB, VEZF1, WDR6, ZBTB16, ZBTB44, ZDHHC2, ZFYVE21, ZRANB2
Column: 12864_2015_2300_MOESM3_ESM.xlsx-C1M45-Confirmed_Targets_mRNAs

Genes (641): AAGAB, AAK1, ABCA2, ABCF2, ABHD11, ABL1, ABL2, ACOT4, ACSL4, ACTR3, ACVR1B, ADAM15, ADCY6, ADD3, ADIPOR1, AGK, AGMAT, AIDA, AKT3, ALDH3A2, ALDH3B2, ALDH4A1, ALDH6A1, ANAPC16, ANGEL1, ANK3, ANKRD28, ANPEP, ANTXR1, AP1AR, AP1B1, AP1M1, AP1S2, APBA2, APH1A, APLP2, APRT, AREG, ARF3, ARFIP1, ARHGAP17, ARHGAP32, ARHGEF10, ARSB, ASB1, ASCL2, ATP2B4, ATP6V1A, ATP8B1, ATP8B2, ATRN, AXIN2, AXL, B3GNT3, BAIAP2L1, BCAT2, BCKDHA, BCL2L1, BCR, BICD2, BIK, BMP4, BNC2, BNIP3, BRD4, BRI3BP, BRWD1, BSCL2, BTN2A1, CALD1, CALU, CAMK2N1, CAPN1, CAV1, CAVIN1, CBR4, CBY1, CCDC120, CCDC50, CCDC6, CCDC88A, CCNG2, CD44, CD46, CDC20, CDC42SE1, CDH1, CDH17, CDH2, CDK10, CDS1, CEACAM6, CENPF, CEP170, CHD9, CHN1, CHRNA5, CKAP2L, CLDN4, CLIC4, CLN3, CMTM3, CMTM4, CNOT12, COPS8, COPZ1, COQ6, CPT1A, CPT2, CREB3L2, CREG1, CSNK1E, CTNND1, CUX1, CYB561, CYB5A, CYC1, CYLD, CYP20A1, DAB2, DAG1, DAZAP2, DBNDD1, DCAF11, DDR1, DEGS1, DENND5A, DHCR7, DIP2C, DLC1, DLG3, DLL1, DMKN, DNAJB6, DNASE2, DOCK6, DPH5, DPP9, DPYD, DSC2, DSG2, DSP, DUSP16, DUSP7, DVL3, DYRK3, DZIP1, EBAG9, ECE2, ECHS1, EEIG1, EFHD1, EFNA1, EFNA3, EHF, EIF4B, ELK3, ELOVL5, EMP2, ENPP4, ENPP5, ENSA, EPB41L2, EPB41L4A, EPB41L4B, EPCAM, EPN3, EPS15L1, ERBB2, ERBB3, ERG28, ERMP1, ESRP1, ESRP2, ETFA, ETS1, ETV5, EXPH5, EXT2, EZR, F11R, F2RL1, FADS1, FAM110C, FAM13B, FAM174B, FARP1, FBN1, FBP1, FBXL3, FBXL6, FCF1, FERMT2, FEZ2, FGF2, FGFR1, FHL1, FKBP7, FLAD1, FLNA, FN1, FNBP1, FNDC4, FOXA1, FRMD4A, FRMD6, FZD5, GALNT2, GALNT3, GALNT6, GBE1, GCA, GCH1, GCLC, GCNT3, GDE1, GGCT, GHITM, GIPC1, GIPC2, GIT2, GJC1, GLS, GNA12, GNAI2, GNAS, GNB4, GOLGA5, GOLGA8B, GPR160, GPSM1, GPT2, GRHL1, GRHL2, GSKIP, GSR, HACD3, HADH, HDGFL3, HEG1, HES1, HIPK2, HJURP, HOOK1, HSBP1L1, HSD17B4, HUWE1, HYCC1, ICA1, IDH1, IFI16, IFI30, IFRD1, IGF2R, IGFBP2, IKBIP, ILDR1, INTS5, IP6K1, IPO7, IRF6, ISOC1, ITGA5, ITGB4, ITPK1, JPH1, JUP, KALRN, KATNAL1, KCNK1, KHSRP, KIAA0040, KIAA1671, KIDINS220, KIF14, KIF4A, KLF5, KLHDC2, KLK8, KRABD4, KRT18, LAMA3, LAMA5, LARGE2, LARP1B, LHFPL6, LIMA1, LIPH, LMTK2, LNX2, LOXL2, LPAR2, LRATD2, LRBA, LRP12, LRRC1, LSR, LTA4H, LYPD3, MACC1, MACF1, MACROH2A1, MAL2, MAMLD1, MANSC1, MAP1B, MAP3K3, MAP4, MAP4K4, MAP7, MAP7D1, MAP7D3, MAPK13, MAPK3, MARK2, MBD6, MCAM, MCCC2, MCF2L, MCFD2, MDFI, MDFIC, MINK1, MKNK2, MLYCD, MMAB, MMP14, MPP7, MPZL2, MPZL3, MRC2, MRPL49, MRPS35, MSN, MTARC1, MTRR, MTUS1, MUC13, MUC16, MVK, MYBL1, MYDGF, MYLK, MYO1D, MYO5B, MYO5C, MYO6, NAA50, NAV1, NAV3, NBEAL2, NCOA3, NDUFA3, NECTIN2, NF1, NF2, NFIA, NFIC, NHSL3, NIBAN1, NIN, NMT2, NOL3, NONO, NPNT, NR2F6, NR3C1, NRARP, NRDC, NREP, NSUN7, NUMA1, NXPE3, OCIAD1, OCLN, ORAI2, ORMDL2, OSBPL8, OSTM1, OVOL1, OXCT1, P2RX4, PAFAH1B2, PAFAH2, PALM2AKAP2, PARD6B, PATJ, PDCD4, PEA15, PELI1, PERP, PEX13, PFAS, PGD, PIGO, PIGV, PIK3C2B, PIK3CD, PIP4K2A, PKP3, PLA2G12A, PLEKHF2, PLEKHG3, PLS1, PLXNB2, PMP22, POLL, POLR2G, PPA1, PPARA, PPL, PPM1F, PPP1R18, PPP4C, PRKACB, PRKCA, PRMT2IP, PRNP, PRPS1, PRR15L, PRRG4, PSEN1, PTAR1, PTGES2, PTPRM, PWWP2B, PYM1, QKI, RAB11A, RAB11FIP1, RAB11FIP4, RAB15, RAB17, RAB31, RAB32, RAB3D, RAB3IP, RAB40C, RAB6A, RAB8B, RABGAP1L, RAP1GAP, RAPGEFL1, RASSF8, RBM47, RBMS1, RCC1, RDX, REEP5, REPS2, RETREG2, RFTN1, RHOD, RHOV, RHPN2, RIDA, RIPK4, RNF141, RNF216, RNF41, RNF43, ROGDI, RPL3, RPN2, RTKN, RTL8C, RTN3, RTN4, RUSC1, RWDD1, S100A14, S100P, SACK1H, SACS, SCAMP1, SCAMP2, SCHIP1, SCNN1A, SEC23B, SEL1L3, SEPSECS, SERINC2, SERPINB1, SF3A3, SGK1, SGO2, SGPL1, SGPP2, SGSM3, SGTB, SH2B3, SH3BGRL2, SHROOM3, SLC11A2, SLC12A2, SLC12A7, SLC1A1, SLC20A1, SLC23A2, SLC25A1, SLC25A10, SLC25A37, SLC25A39, SLC29A2, SLC30A9, SLC35B4, SLC37A4, SLC39A9, SLC3A2, SLC43A3, SLC44A2, SLC4A7, SLC9A6, SLFN11, SLFN12, SMAGP, SMARCD2, SMUG1, SNAI2, SNAPC1, SOAT1, SORL1, SPAG9, SPARC, SPART, SPDEF, SPDL1, SPINT1, SPINT2, SPOPL, SPRYD4, SRC, SRCAP, SREBF1, SRPX, ST14, STAC, STK17A, STMN1, STRADB, STX2, STX3, SUDS3, SUGP2, SVIP, SYDE1, SYK, SYNE1, SYNGR2, SYNM, SYVN1, TACSTD2, TAF9B, TBC1D30, TBC1D9B, TC2N, TCF4, TCF7L2, TDRKH, TFF3, TINAGL1, TLCD1, TLE2, TLE4, TLN1, TM7SF2, TMBIM4, TMBIM6, TMC5, TMED10, TMEM134, TMEM179B, TMEM187, TMEM38A, TMEM43, TMEM54, TMPO, TMPRSS2, TMX3, TNC, TNFRSF10A, TNFRSF10D, TNPO1, TNPO3, TOB1, TPD52, TPD52L1, TPT1, TRAF4, TRAK1, TRAPPC9, TSEN34, TSKU, TSLIG3A, TSPAN12, TSPAN13, TST, TSTD1, TTC39A, TTC39B, TTL, TUBA1A, TUBB, TUFM, TWIST1, TXLNA, TYMS, UAP1, UNC93B1, UPK3B, UQCR10, UQCRC2, UROD, UTRN, VAMP8, VDR, VIM, VIPR1, VPS37C, VSIG10, VTCN1, WDR47, WIPF1, XBP1, XPNPEP1, YIF1B, ZBTB42, ZC3HC1, ZCCHC24, ZDHHC12, ZDHHC20, ZDHHC23, ZDHHC3, ZEB1, ZEB2, ZFP36, ZFYVE21, ZNF45, ZNF664, ZNHIT6, ZNRF2
Column: 12864_2015_2300_MOESM2_ESM.xlsx-NCI60-Target_Genes

Genes (1112): AAK1, ABAT, ABCA12, ABCA3, ABCB9, ABCC5, ABHD11, ACSL4, ACTN1, ACVR1B, ADAM17, ADAMTS6, ADCY6, ADCY7, ADM, ADORA2B, AFAP1L1, AGPAT3, AGPS, AHNAK2, AK2, AKAP13, AKAP9, AKR1B1, AKT1, AKT3, ALDH1B1, ALDH4A1, ALDH6A1, ANAPC1, ANKH, ANKRD10, ANP32B, ANPEP, ANTXR1, ANXA1, ANXA2, ANXA8, ANXA8L1, AP1S2, APOBEC3C, ARAP3, ARF3, ARFGEF3, ARFIP2, ARHGAP18, ARHGAP21, ARHGAP23, ARHGAP31, ARID2, ARL1, ARL6IP6, ARMC8, ARPC2, ARPC3, ARSG, ASAP1, ASB8, ASXL1, ATAD2B, ATF7, ATOSA, ATP1B3, ATP2A3, ATP2B4, ATP2C2, ATP6AP1, ATP6V1G1, ATXN7L3B, AVEN, AVIL, AXL, B3GNT5, B4GALT5, BAG2, BATF3, BBS1, BCAM, BCAS1, BCDIN3D, BCL7A, BDNF, BICD1, BICD2, BICDL1, BIN1, BIRC3, BLNK, BLTP3B, BMAL2, BMP1, BMP2, BNC2, BRAP, BRI3BP, BRMS1L, BRWD1, BTG3, BTN3A1, BTN3A2, BTN3A3, BUB1, C11orf52, C18orf32, C1GALT1, C1S, C1orf115, C1orf56, C2CD2L, C9orf152, CA12, CACNA2D2, CADPS2, CALD1, CALM1, CANT1, CAPG, CAPN9, CARD10, CARD14, CASKIN2, CASP1, CASP4, CASZ1, CAV1, CAV2, CAVIN1, CAVIN3, CBFA2T3, CBL, CBX4, CCDC149, CCDC50, CCDC80, CCDC82, CCDC88A, CCN1, CCNYL1, CD109, CD164, CD274, CD44, CD59, CDC14B, CDC20, CDC42EP3, CDC42SE1, CDC50A, CDH2, CEBPA, CEBPD, CEP170, CEP350, CFAP410, CFH, CFL2, CGN, CHFR, CHST3, CIAO1, CISH, CLCN3, CLCN4, CLDN3, CLIC1, CLIP2, CLIP4, CLN3, CMBL, CMTM3, CMTM7, CNDP2, CNTLN, CNTNAP3, COBL, COCH, COL12A1, COL4A1, COL4A2, COL5A1, COL6A1, COLGALT1, COQ2, CORO1B, CORO1C, COTL1, CPA4, CPEB3, CPEB4, CPNE8, CPT1A, CRIM1, CRIPT, CRNKL1, CSAD, CSF1, CSNK1D, CSNK2A2, CSRNP2, CTDNEP1, CTNNAL1, CTSC, CTTNBP2NL, CUL4B, CWC22, CXCL2, CXCL8, CXCR4, CYB561, CYB5B, CYTH3, DAAM1, DALRD3, DCBLD1, DCBLD2, DCUN1D4, DCXR, DDI2, DDX18, DDX23, DENND2B, DENND2D, DENND5B, DEPDC1, DHRS13, DIABLO, DIP2B, DKK3, DLG3, DLG5, DNAJA4, DNAJB4, DNAJC18, DNAJC19, DNAJC22, DNAJC30, DNASE1, DPP3, DPY19L1, DPYD, DPYSL2, DSE, DSEL, DTWD2, DUSP4, DUSP7, DYNLRB2, DZIP1, EAPP, ECHDC1, ECM2, EDC3, EDIL3, EFHD1, EFHD2, EGFR, EHBP1, EIF2AK2, EIF2AK3, EIF4E3, EIF4EBP2, EIF5A2, ELAPOR1, ELF2, ELF4, ELK3, ELMOD2, EML4, EMP1, EMP2, EMP3, ENPP1, ENSA, EPHA2, EPHB2, ERAP2, ERBB3, ERBB4, ERGIC1, ERGIC2, ERI1, ERI2, ESPN, ESR1, ESRP2, ETNK2, ETS1, ETS2, ETV5, EVL, EXD2, EXOC6, EXOC7, EXT1, EXT2, EYA3, F3, FA2H, FAAH, FADS3, FAM13A, FAM171A1, FAM174A, FAM174B, FAM234B, FANCF, FAS, FBLIM1, FBP1, FBXL12, FBXO21, FBXO31, FBXO6, FEM1B, FER, FERMT1, FEZ2, FGF2, FGFR2, FHL1, FHL3, FICD, FKBP4, FLNA, FLRT2, FMN1, FMNL2, FNDC3B, FOSL1, FOSL2, FOXA1, FOXC1, FOXF2, FOXN2, FOXQ1, FRAT2, FREM2, FRMD6, FSCN1, FSTL1, FUBP1, FXN, FXR1, FZD2, FZD3, GALNT2, GALNT6, GART, GAS1, GATA3, GBE1, GBP1, GCH1, GCLM, GCOM1, GFPT2, GGA1, GGCT, GGPS1, GGT1, GHR, GID4, GIGYF2, GJC1, GLI4, GLIPR1, GLS, GLYR1, GNB5, GNG12, GNPNAT1, GNPTAB, GOLGA3, GOPC, GPC1, GPD1L, GPR143, GPR160, GPRC5C, GPX8, GRAMD4, GRHL2, GSDME, GSK3A, GSTP1, GTF2F2, GTF2H3, GTF2IRD2, GTF2IRD2B, GTPBP1, H2AC4, HABP4, HACD1, HAGH, HAUS6, HDAC9, HEATR1, HELZ, HIP1R, HK1, HMG20B, HMGA1, HMGN4, HNRNPA1L2, HOOK1, HOXA1, HOXA10, HOXA3, HOXA9, HPRT1, HPS3, HPSE, HS6ST3, HSD17B11, HSPBAP1, HYCC1, IAH1, ICA1, ICAM1, ID2, IDE, IDH2, IFI16, IFI35, IFIT3, IFITM2, IFITM3, IGF2BP2, IGF2BP3, IGFBP3, IGFBP5, IGFBP6, IGFBP7, IGSF9, IKBIP, IL1RAP, IL4R, IL6, IL7R, INHBA, INO80B, INO80D, INPP5J, IQCE, IRAK2, IRF1, IRF2BP1, IRGQ, IRX3, ISY1, ITGA3, ITGA5, ITGAV, ITGB1, ITM2C, ITPK1, ITPKC, ITPRID2, ITPRIP, ITSN1, JCAD, JRKL, JTB, KATNAL1, KDM1A, KDM2A, KDM4B, KDM5B, KDM7A, KIAA0040, KIAA0232, KIF12, KIF16B, KIFC3, KIRREL1, KLF11, KLHL29, KLHL5, KLHL7, KLRG2, KMT2A, KMT2C, KMT5B, KMT5C, KRT17, KRT19, LAMC1, LARGE1, LARP6, LCAT, LEMD3, LFNG, LGALS8, LHFPL6, LIF, LIG3, LIMS1, LIX1L, LLGL2, LMCD1, LMNB2, LMTK3, LNX1, LONP2, LONRF2, LOXL2, LPCAT4, LPIN1, LRATD2, LRBA, LRCH4, LRIG1, LRRC42, LRRFIP2, LTAP1, LUZP1, LY6K, LYN, LYRM4, MACO1, MACROH2A1, MAGED2, MAGIX, MAGOH, MAL2, MALT1, MAML2, MAN1C1, MANSC1, MAP1B, MAP3K14, MAP3K20, MAP4, MAP4K4, MAP7, MAP7D1, MAP7D3, MAPT, MARVELD1, MARVELD2, MATR3, MBD6, MBNL1, MCAM, MCCC2, MCF2L, MCFD2, MCRIP2, MDFIC, MED28, MEF2A, MET, METTL4, MFAP3L, MFSD11, MGAT2, MGAT4A, MICAL1, MICAL2, MICALL1, MID1, MINDY1, MITD1, MMAA, MMP14, MMP2, MNX1, MOAP1, MON2, MPRIP, MREG, MRPS14, MRPS30, MSN, MSX2, MT1E, MT1HL1, MT2A, MTERF2, MTHFD1L, MTMR2, MTSS1, MVP, MYB, MYEF2, MYO1B, MYO1E, MYO5B, MYO5C, MYRIP, NAB1, NABP1, NAIP, NALF2, NAPA, NAV1, NAV3, NBEAL2, NCOA7, NDC80, NDEL1, NDUFA5, NDUFB10, NDUFC1, NDUFS1, NEBL, NECTIN2, NECTIN3, NECTIN4, NEO1, NEXMIF, NFAT5, NFE2L3, NFIL3, NHERF1, NIFK, NIP7, NMI, NMT2, NNMT, NOB1, NPC1, NR3C1, NRP1, NRP2, NT5E, NUCB2, NUDT16L1, NUDT4, NUMA1, NUP153, NUP93, NXN, OAF, OCLN, ONECUT2, OPTN, ORMDL1, ORMDL2, OSBPL3, OSMR, OVOL1, P3H1, P3H2, P4HTM, PAFAH1B1, PAFAH1B2, PAK1IP1, PAK4, PALM2AKAP2, PANK2, PAPPA, PARP4, PATZ1, PBX1, PCBP2, PCOLCE2, PCP4, PDCD4, PDGFB, PDGFC, PDLIM1, PDLIM7, PDP1, PDPK1, PDXDC1, PEBP1, PER2, PEX1, PEX11B, PEX7, PFN1, PHF19, PHF8, PHLDA1, PHLDB2, PICALM, PIGL, PIGM, PIGQ, PIK3C2B, PIK3CD, PIM1, PIP4K2C, PITPNM2, PLA2G12A, PLAC8, PLAT, PLAU, PLAUR, PLD1, PLEKHA3, PLEKHF2, PLEKHG2, PLEKHH1, PLPP5, PLS3, PLSCR4, PLXNA1, PLXNA3, PLXNB1, PM20D2, PMAIP1, PML, PNMA2, PNN, PNO1, PODXL2, POF1B, POGLUT2, POLR1E, POLR3E, POLR3G, POPDC3, PPA2, PPARG, PPDPF, PPFIBP2, PPID, PPM1F, PPM1H, PPP1R13B, PPP1R3D, PPP2R1B, PPP2R3A, PPP2R5A, PPP4R1, PPP4R3A, PPP6R3, PREX1, PRKCA, PRKD3, PRLR, PRNP, PRPS1, PRR5, PRR5-ARHGAP8, PRRG1, PRXL2B, PRXL2C, PSAT1, PSIP1, PSMB8, PSMB9, PTK7, PTPN14, PTPN2, PTPRM, PTX3, PUM3, PVR, PYGL, PYGO2, PYM1, QKI, QSOX2, RAB11A, RAB17, RAB25, RAB26, RAB27A, RAB31, RAB32, RAB34, RAB3A, RAB3D, RAB3IP, RAB40C, RAB4A, RAB5B, RAB8B, RABEP2, RAC2, RALGPS1, RAPGEF5, RASA1, RASAL2, RASAL3, RASD1, RASEF, RBFOX2, RBM19, RBM7, RBM8A, RBMS2, RBMS3, RC3H2, RCOR3, RDX, RECK, REEP5, REEP6, RET, REXO2, RFLNB, RFT1, RGL2, RGS2, RGS20, RHBDF1, RHBG, RHOB, RHOT2, RHPN1, RIF1, RIMKLA, RIN3, RMND5B, RNASET2, RND3, RNF103, RNF217, ROGDI, RPS6, RPS6KA4, RPS6KB2, RRAS2, RTN4, RUNDC1, RUNX2, RUSC1, RYBP, RYK, S100A2, SACS, SAMD4A, SAMD9, SAMD9L, SAP18, SARAF, SBK1, SCAI, SCAMP1, SCARB2, SCGB1D2, SCHIP1, SCLT1, SCLY, SCYL2, SCYL3, SDR39U1, SEC16A, SEC22A, SEC23B, SEC24C, SELENBP1, SELENOP, SELENOT, SEMA3A, SEMA4A, SEPHS2, SERF2, SERP1, SERPINE1, SERPINE2, SERTAD3, SERTAD4, SETD1B, SETD3, SFMBT2, SFXN2, SGK1, SGPL1, SGTB, SH2B3, SH3KBP1, SH3TC2, SHANK2, SHFL, SHROOM2, SHTN1, SIDT1, SLC11A2, SLC12A6, SLC13A4, SLC16A1, SLC16A14, SLC16A6, SLC16A7, SLC19A2, SLC1A4, SLC25A10, SLC25A29, SLC25A37, SLC25A4, SLC26A11, SLC35A1, SLC37A1, SLC39A9, SLC40A1, SLC4A8, SLC7A8, SLC9A2, SLFN12, SMAD3, SMARCA1, SMARCD2, SMOX, SNAI2, SNAPC1, SNCA, SNX7, SOAT1, SOCS3, SOCS5, SOD2, SOX13, SP1, SP100, SPARC, SPATS2, SPATS2L, SPDEF, SPDL1, SPEG, SPINT1, SPOPL, SPRY2, SPRYD3, SPTBN1, SPTLC2, SPTSSA, SRPX, SRPX2, SSBP2, SSH1, ST3GAL2, ST7, STAMBPL1, STARD10, STING1, STK10, STK17A, STK17B, STRBP, STRN3, SUCO, SULT1A1, SUOX, SUPT3H, SVIP, SYDE1, SYNGR1, SYNGR2, SYT7, SYTL4, TADA1, TADA2B, TAF1D, TAOK2, TAP1, TAP2, TAPT1, TATDN3, TAX1BP3, TBC1D1, TBC1D30, TBX18, TC2N, TCP11L1, TCTA, TDG, TEAD1, TENT5C, TERF2, TEX10, TEX2, TFAP2A, TGFB1, TGFB1I1, TGFB2, TGFB3, TGFBI, TGFBR2, TIMP2, TLCD3A, TLE3, TLE4, TLR3, TM9SF3, TMBIM4, TMBIM6, TMED2, TMED3, TMEFF1, TMEM132A, TMEM141, TMEM14C, TMEM164, TMEM183A, TMEM245, TMEM39B, TMEM44, TMEM50B, TMEM62, TMEM79, TMEM86A, TMEM87B, TMOD3, TMT1A, TNFAIP2, TNFAIP3, TNFAIP8, TNFRSF10D, TNFRSF21, TNRC6C, TOB1, TOMM5, TOP6BL, TOX3, TP53I11, TP53RK, TPCN1, TPCN2, TPD52, TPM2, TPRN, TRAPPC10, TRAPPC6A, TRAPPC9, TRIL, TRIM3, TRIM62, TRIO, TRIP10, TRMT11, TRPC1, TRPM4, TRPS1, TSPAN13, TSR2, TTC3, TTC39A, TTC4, TTC6, TTC9, TUBB6, TWIST2, TWSG1, TYW3, UACA, UBASH3B, UBE2E3, UBE3B, UBL3, UBTF, UCP2, ULK1, UPP1, UQCC6, UROD, USB1, USP24, USP28, USP30, USP33, USP38, USP7, UTP14C, UTP4, VAMP5, VAV3, VCL, VEZT, VGLL3, VIM, VPS13D, VPS37C, VPS37D, VRK3, VSIR, WBP1, WFS1, WLS, WNT3, WWTR1, XBP1, YAP1, YIPF1, ZBTB41, ZBTB7B, ZCCHC3, ZDHHC8, ZEB1, ZFHX2, ZFYVE16, ZFYVE21, ZKSCAN1, ZMIZ1, ZNF138, ZNF17, ZNF213, ZNF24, ZNF263, ZNF280C, ZNF395, ZNF462, ZNF467, ZNF532, ZNF552, ZNF652, ZNF664, ZNF687, ZNF703, ZNF764, ZNF785, ZNF839, ZNRF2, ZSCAN16, ZSWIM5, ZXDB, ZYX
Column: 12864_2015_2300_MOESM2_ESM.xlsx-BR-Target_Genes

Genes (1001): A2M, AARSD1, AASDH, AATF, ABCD3, ABHD10, ABHD12, ACADVL, ACAT1, ACO1, ACOX1, ACSF2, ACSL1, ACSL3, ACSS2, ACTA2, ACTL6A, ACYP1, ADA, ADAMTS1, ADAMTS12, ADD1, ADD3, ADIPOR2, ADK, ADPRS, ADRM1, AFDN, AFF1, AFTPH, AGGF1, AGPAT5, AGRN, AHCYL1, AIG1, AIRIM, AKT3, ALAD, ALDH1A1, ALDH2, ALDH3A2, ALDH4A1, ALDH6A1, ALDH9A1, ALKBH5, AMPD2, ANKRD17, ANKRD40, ANO10, ANPEP, ANTXR2, AOPEP, AP1M1, APLP2, APP, APRT, ARB2A, ARCN1, ARFIP2, ARGLU1, ARHGAP26, ARHGAP45, ARHGDIA, ARHGEF12, ARHGEF15, ARHGEF17, ARHGEF2, ARID1A, ARID5B, ARL2BP, ARMCX3, ARNT2, ARPC1B, ARPC5L, ARSB, ASAH1, ASF1A, ASMTL, ATAD2, ATAD3B, ATG7, ATIC, ATOSA, ATP13A1, ATP1B1, ATP5F1A, ATP5PB, ATP5PF, ATP5PO, ATXN7, B3GALT6, BAHCC1, BCAT1, BCL2L11, BCL3, BCL7A, BCL7B, BCLAF1, BET1L, BEX3, BFAR, BIRC2, BIRC5, BLTP1, BMAL2, BMP2K, BMP8A, BNIP3L, BRAT1, BRD2, BRD7, BRF1, BRWD1, BSDC1, BTG1, BTRC, BUD31, BYSL, C11orf68, C2CD2, C2CD5, C5orf24, CA12, CA2, CA9, CAB39, CAD, CALCOCO2, CAMK2B, CAMK2G, CAMTA1, CASP2, CAST, CAT, CAV1, CAV2, CAVIN1, CAVIN2, CBFA2T2, CBLB, CBX3, CBX7, CCDC117, CCDC85B, CCNB2, CCND2, CCNE1, CCNE2, CCNG1, CCNL1, CCNY, CD164, CD276, CD320, CD46, CD59, CDC25B, CDC42SE1, CDC50A, CDCA2, CDCA3, CDCA5, CDKN1B, CDKN2A, CDKN3, CELF2, CEP76, CERK, CES2, CFAP97, CFD, CFH, CGGBP1, CGNL1, CHD5, CHML, CHORDC1, CHPF, CIAO2B, CIRBP, CKLF, CKS2, CLASP2, CLDN5, CLP1, CMAS, CMC2, CNN3, CNNM4, CNOT7, COG1, COG4, COL1A1, COL5A2, COL7A1, COLEC12, COMP, COMT, COPS2, COPS5, COQ2, COX14, COX7A2L, COXFA4, CPLANE1, CPSF1, CPSF3, CREB3L1, CREBRF, CREBZF, CRIM1, CRISPLD2, CROT, CRTC1, CSK, CSNK1G1, CSRP1, CSTF1, CSTPP1, CTBP1, CTCF, CTDP1, CTDSP2, CTNNB1, CTNNBIP1, CTNNBL1, CTSZ, CWF19L1, CXCL12, CYB5A, CYBA, CYP2U1, CYP51A1, CYREN, DACH1, DCAF7, DCTN3, DCUN1D3, DCXR, DDHD1, DDX17, DDX5, DDX55, DENND11, DES, DFFA, DHX32, DHX37, DICER1, DIDO1, DIPK1B, DLC1, DMPK, DMTF1, DNAJB12, DNAJB14, DNM1L, DNPH1, DOCK6, DONSON, DPAGT1, DPP3, DPYSL2, DSTN, DUSP1, DYNLL2, DYRK2, EDEM3, EEA1, EEF1A2, EFHD1, EGLN1, EGLN3, EIF2S3, EIF3B, EIF4G2, EIF5A, EMP2, ENC1, ENSA, EP400, EPB41L2, EPB41L4B, EPC1, EPHX1, EPHX2, EPM2AIP1, EPO, EPS15, EPS8, ERLIN2, ESAM, ESR2, ESYT1, ETNK1, EVI5, EXOC5, EXOSC3, EXT1, EXTL3, FABP4, FAM219B, FAM241A, FAM32A, FAM8A1, FAN1, FARP2, FASTK, FASTKD4, FBN2, FBXL14, FBXL18, FBXL3, FBXO3, FBXO31, FBXO7, FBXW11, FBXW5, FEM1A, FGFR1, FGL2, FHL1, FILIP1L, FKBP5, FLNB, FMR1, FNBP1, FNBP4, FOXM1, FTO, FUBP1, FZD2, G0S2, G3BP2, G6PC3, GABARAPL2, GADD45G, GATB, GATM, GID8, GINS1, GLI2, GLI3, GLIS2, GLRX, GLTP, GLUD1, GMFG, GMPPA, GMPR2, GNA11, GNA13, GNAI2, GNG11, GOLPH3, GOLT1B, GOSR2, GPBP1, GPC3, GPD1, GPD1L, GPM6B, GPSM1, GPX3, GRIA2, GSK3B, GSPT1, GTF2IRD1, GTSE1, GUCY1A1, GULP1, H2AJ, H2AX, HACD2, HBP1, HDDC2, HDHD3, HEBP1, HECTD1, HERC1, HERPUD1, HERPUD2, HIP1, HIPK2, HLA-DPA1, HMGB3, HNRNPC, HNRNPDL, HNRNPH1, HNRNPH3, HNRNPU, HOXB5, HOXD11, HPS5, HSD17B4, HSD17B8, HSP90B1, HSPA1A, HSPA1B, IDUA, IFNGR1, IFRD1, IFT172, IFT54, IFT74, IGF1, IGF1R, IGIP, IKBKE, IL17D, IL1RAP, IL1RN, IMPDH1, ING2, ING5, INHBA, INO80D, INPPL1, INSR, IP6K2, IPO11, IQSEC1, IRAK1, IRF2, IRF3, ISCU, ISG20, ITGA6, ITPK1, ITPR1, ITSN2, JAG2, JPT1, JRK, KANK1, KCTD1, KCTD2, KDM5B, KIAA1143, KIAA1191, KIF1B, KIT, KLF13, KLF4, KLHDC2, KLHL21, KLK10, KMT5B, KRCC1, KXD1, LAMA5, LAMC1, LAMP2, LAMTOR1, LAMTOR3, LAMTOR5, LANCL1, LARGE1, LARP4B, LARP6, LBR, LCA5, LCOR, LDB1, LEAP2, LEPR, LEPROT, LITAF, LMAN1, LMNB2, LMO2, LPIN2, LPL, LTN1, LUC7L2, LY9, LYPLA2, LYRM1, LYRM4, MACF1, MAD2L2, MAF, MAGI2, MAN1A1, MAN1B1, MAOA, MAP1B, MAP2K2, MAP3K2, MAP3K20, MAPK6, MAPKAPK5, MAPRE2, MARF1, MATN2, MBD1, MBD3, MBNL1, MCM2, MCM4, MCM6, MCM7, MECP2, MEGF9, MELK, MFAP2, MFSD11, MGAT1, MGP, MGST1, MICU2, MIS18A, MKNK2, MLXIP, MMP1, MMP11, MMP14, MOAP1, MOB1A, MORF4L1, MORF4L2, MOSPD2, MPDU1, MPHOSPH9, MRPL17, MRPL34, MRPL43, MRPS11, MRPS9, MRTFB, MSTO1, MT1E, MT1X, MTCH1, MTERF2, MTFR1L, MTMR10, MUC6, MVD, MXRA7, MYBL2, MYDGF, MYH11, MYH9, MYL9, MYLIP, MYLK, MYO1B, MYO9A, MYO9B, MYSM1, NAA10, NAA50, NAPRT, NARS1, NCKAP5L, NCLN, NCOA4, NDN, NDRG2, NDST1, NDUFAF4, NDUFB6, NDUFS4, NECAB3, NECTIN1, NEDD4L, NETO2, NFATC1, NFATC2IP, NFE2L1, NFIA, NFIB, NFKB2, NIPBL, NIPSNAP2, NKAP, NKIRAS2, NKTR, NKX3-2, NME1, NME2, NMU, NOC4L, NOL3, NOL6, NOTCH2, NPAS2, NPM3, NPNT, NPPA, NPTN, NR2F2, NSD2, NSMAF, NSRP1, NUCB1, NUDT1, NUDT16, NUF2, NXF1, OAT, OLFML2B, OSBPL8, OTUB1, OTUD4, OXA1L, OXCT1, PAAF1, PABPC4, PACSIN2, PAFAH1B1, PAFAH2, PAICS, PAN2, PAN3, PARP12, PARVB, PC, PCBP1, PCDHB16, PCF11, PCK2, PCLAF, PCNP, PCOLCE2, PCYOX1, PDCD6IP, PDE5A, PDGFRA, PDHB, PDIK1L, PDK2, PDK4, PDPK1, PELI1, PELO, PER1, PEX26, PEX6, PFKFB4, PFKM, PGAP2, PHACTR2, PHACTR4, PHF10, PHKG2, PI3, PIGK, PIGS, PIGV, PIK3R2, PIP4K2A, PJA2, PKN1, PLAGL1, PLAUR, PLOD1, PLOD3, PLPP3, PLPP6, PLXNC1, POLD1, POLD2, POLR2C, POLR2D, POLR2H, POLR2K, POLR3F, POP7, PPARD, PPM1B, PPM1K, PPP1CB, PPP1CC, PPP1R12A, PPP1R12B, PPP1R21, PPP2CB, PPP4C, PPP4R2, PPP6R2, PRAF2, PRDX3, PRDX6, PREPL, PRKAR2A, PRKD2, PRMT6, PRNP, PRPF38A, PRPS2, PRPSAP1, PRPSAP2, PRUNE2, PRXL2C, PSIP1, PSMB2, PSMB6, PSMC3, PSMD2, PSMD8, PTAR1, PTGR3, PTPN11, PTTG1, PUM1, PURA, PYCR1, PYGB, RAB10, RAB11FIP2, RAB11FIP4, RAB12, RAB14, RAB9A, RABEP1, RACGAP1, RAF1, RAMAC, RAN, RANBP1, RANBP2, RANBP6, RAP1A, RAP2B, RAPGEF1, RASGRP1, RASSF7, RBBP7, RBFOX1, RBFOX2, RBIS, RBL2, RBM10, RBM25, RBM6, RBMS3, RCOR1, RDX, REEP5, RFC4, RFFL, RGS16, RGS2, RGS5, RHBDD2, RHOBTB2, RHOBTB3, RHOD, RIDA, RIN1, RNASEH2B, RNF103, RNF11, ROGDI, RORA, RPL22L1, RPS4Y1, RPS6KA5, RRAGA, RRP9, RUSC2, RUVBL2, RWDD1, SAC3D1, SACK1D, SACM1L, SAMD4A, SAP130, SAR1A, SART1, SATB1, SBF1, SCD5, SCML1, SCP2, SCYL1, SEC22A, SEC22C, SEL1L, SELENBP1, SELENON, SELENOT, SERPINH1, SETD2, SETD3, SGK1, SGSH, SH2B2, SH3BGRL, SH3BGRL2, SH3D19, SH3TC1, SHKBP1, SHROOM3, SIAE, SKI, SKIC2, SKP1, SLC10A3, SLC11A1, SLC11A2, SLC12A5, SLC12A8, SLC22A5, SLC25A23, SLC25A28, SLC25A3, SLC25A4, SLC25A44, SLC25A46, SLC26A3, SLC27A4, SLC2A1, SLC2A4RG, SLC31A1, SLC35A3, SLC35G1, SLC38A2, SLC39A3, SLC44A2, SLC52A2, SLC71A1, SLC7A11, SLC9A7, SLIT2, SLMAP, SMAD5, SMDT1, SMOX, SMTN, SNAPIN, SNTB2, SNX2, SNX3, SOCS2, SOS1, SOS2, SOX4, SPARCL1, SPN, SPTSSA, SRD5A3, SRP14, SRPX, SRSF2, SSBP2, SSU72, ST18, STARD7, STK38L, STMN1, STOM, STRN3, STX12, STXBP3, SUCLG1, SUDS3, SUMO2, SUN2, SVIL, SYK, SYNM, SYNPO2, TAB2, TANK, TAOK2, TARBP2, TBC1D7, TBCD, TBP, TCEAL1, TCERG1, TCIRG1, TENT2, TENT5C, TES, TEX10, TGFBI, TGFBR2, TGFBR3, THEM4, TIA1, TIMP1, TIMP3, TJP1, TK1, TLCD3A, TMBIM1, TMCC1, TMED3, TMEM106B, TMEM109, TMEM131, TMEM14C, TMEM168, TMEM185A, TMEM245, TMEM63B, TMEM8B, TMF1, TMOD2, TMT1A, TMTC1, TNC, TNF, TNFSF9, TNPO3, TNS1, TOB2, TOLLIP, TOX4, TPM1, TPX2, TRA2A, TRAF5, TRAPPC2, TRIM32, TRIM35, TRIM44, TRPV1, TSC22D1, TSC22D2, TSHZ1, TSPAN6, TSPYL1, TSPYL4, TSR1, TTI1, TUBB3, TUSC2, TXNDC16, TXNIP, UBA6, UBE2C, UBE2H, UBE2N, UBE4B, UBR2, UCKL1, UFL1, UFSP2, UHRF1, UHRF2, UNC13B, UPP1, UQCRB, UQCRC2, USB1, USP24, USP33, USP34, USP36, USP7, UTRN, VAPB, VASP, VCF1, VEZF1, VPS33B, WASHC4, WDR1, WDR11, WDR5, WDR6, WNK2, WTAP, WTIP, WWC3, WWTR1, YIPF4, YTHDC1, YWHAE, YWHAQ, ZBED5, ZBTB16, ZBTB38, ZBTB4, ZBTB44, ZBTB5, ZBTB7A, ZC3H11A, ZC3H15, ZCCHC3, ZCRB1, ZDHHC2, ZDHHC9, ZEB2, ZFYVE21, ZMIZ1, ZMYND11, ZNF200, ZNF384, ZNF621, ZNF622, ZNF800, ZNF91, ZNHIT2, ZRANB2, ZSCAN32
Column: 12864_2015_2300_MOESM2_ESM.xlsx-MCC-Target_Genes

Genes (41): AMPD2, AP1S2, ARHGAP32, ATP8B1, BICD2, CALML4, CCDC88A, CDS1, CEP170, CGN, CRYBG2, DLC1, DLG3, DLL1, DSC2, DUSP7, EFNA1, EHF, EPB41L1, EPB41L5, ERBB3, ERMP1, ESRP1, ESRP2, F11R, FARP1, FOXA1, FZD5, GALNT2, GID8, GRHL1, GRHL2, HOOK1, HS3ST1, HYCC1, KDF1, KIAA0040, KLF5, LRATD2, PPP1R18, TASOR
Column: 12864_2015_2300_MOESM5_ESM.xlsx-C1N60-Predicted_mRNAs

Genes (31): ARFIP2, ASXL1, BDNF, CALD1, CAMSAP3, CASZ1, CCDC88A, CDH2, CFL2, CGN, CYB561, DENND5B, DLG3, DPYSL2, DSEL, DZIP1, EOGT, EPB41L5, ERBB3, FOXA1, GFPT2, GLIPR1, GNG10, GRHL2, HYCC1, ITGA5, ITPK1, ITSN1, KIAA0040, LRATD2, PALD1
Column: 12864_2015_2300_MOESM5_ESM.xlsx-C1B60-Predicted_mRNAs

Genes (40): ADAMTS1, ADD3, AFF1, ANKRD17, ANTXR2, ARCN1, ARID1A, ATXN7, BAHCC1, BCLAF1, CBX7, CCDC117, CDC25B, CDKN1B, CGNL1, CHD5, CIRBP, CNN1, COMT, CREBZF, CRISPLD2, DCUN1D3, DDX5, DPP3, DUSP1, EPS15, FBXW11, FBXW4, FGFR1, G3BP2, GABARAPL2, GOSR2, GPSM1, HECTD1, IGF1R, IQSEC1, ITGA6, ITPR1, KCTD1, KIF1B
Column: 12864_2015_2300_MOESM5_ESM.xlsx-C1M45-Predicted_mRNAs

Paper: PMC4895272
